Paper: PMC5877541
Source: Rummagene, which extracts columns of genes from supplementary tables. Genes are given as human symbols even where the study used another organism, and not in the table's order.

Column: ijms-19-00680.nxml--Gene
Caption: according to the Akaike Information Criterion (AIC) [63], and the result is shown in **Table 5**  Best evolutionary models selected by jModelTestATP6ATP8COICOIICOIIICytBND1ND2ND3ND4ND4LND5ND6srRNAlrRNA
Genes (12): MT-ATP8 MT-CO1 MT-ND1 MT-ND4L MT-ND4 MT-CO2 MT-ND5 MT-ATP6 MT-CO3 MT-ND6 MT-ND3 MT-ND2
